Paper: PMC13702863
Source: Rummagene, which extracts columns of genes from supplementary tables. Genes are given as human symbols even where the study used another organism, and not in the table's order.

Column: v1.xml-Table_2-Gene_Symbol
Genes (5): CLOCK, CRY1, CSNK1E, NR1D2, PER3
